Paper: PMC7727267
Source: Rummagene, which extracts columns of genes from supplementary tables. Genes are given as human symbols even where the study used another organism, and not in the table's order.

Column: table_s3_turnover_of_dnb_nework_mjy059.xlsx-gene_regulation_1st-GENE
Caption: Click here for additional data file
Genes (1532): MARCKS RNF149 SEC24D TCF3 SP100 TMEM138 LYPD1 MED13 SLC7A2 MTMR6 PWP2 TXN POLR2A UPK1A CYB5A KCNJ8 GCNT1 SLC27A2 HSPA8 ESPL1 CRBN UBE2E1 PTTG1 DHTKD1 LGALS3BP RPS3 CALML5 CCNF ANP32E TPD52 DHRS4L2 CEACAM6 FAM174B VEGFB BCL6 ARL4A TFF1 LIG3 WWOX ABHD17B RAC3 GFRA1 PLXND1 S100A9 TIMM10 ZNF33A MAD2L1 PC POLE4 MRPL11 CAV2 CDV3 NR2F6 TPT1 SERINC2 RBPMS H2AJ SERPINA5 OSR2 TOP2B CNOT1 RXRA RPL13 MPI RTEL1 TXNIP SUPT20H SPRED2 SLC4A2 GNS NDST1 CEBPA TMEM165 SELENBP1 PLOD2 MAU2 MTUS1 EHD4 SMARCA2 CHML ATP6AP1 SACK1D POLA2 YBX2 RNF130 PICALM CDK5RAP3 MED13L BDKRB2 IFIT1 KIF12 BCAM SPSB1 RARA DMTN MRTO4 CCNE2 PHF19 CERS4 PABPC1 NME1 SYK ATP8B2 CHEK2 SERF2 NUP35 RAD51 NME2 FLII EXOC7 RAB27B RAD54B HNRNPD ALDH1B1 IFITM2 NUCB2 DNM2 FNDC3B TBC1D5 HRAS H2BC11 CDC20 MAP1LC3B MCM5 UACA HES6 SLC12A2 GMPPB NECAB1 ELMO3 AKR1A1 DHX37 TAF4 ARRDC3 RAB40C CD44 RABGGTA TRMT6 DHX36 SMAD3 SPC25 TLE3 EFHD2 SKAP2 TUBB3 HERPUD1 SLC31A2 OAS1 PSMC3 HK2 NMI PKP2 PARP2 TLE1 RPRD1A TOMM40 FANCA KIF22 DMPK RASSF1 LIN7A SPDEF ARHGAP11B URM1 CPT2 AP2S1 GJA1 H2BC21 ABTB1 EFCAB11 KRT19 E2F6 HES4 ID2 PITPNM1 POLE JAK1 LNX2 IGF1R MLF1 TMEM79 DYRK1B PNPLA2 MYO19 CRIM1 RACGAP1 EGR1 PDGFB TUBB8 UBE2E2 PDLIM5 DUSP23 FHL2 ACSS1 KIF3C ABHD2 YPEL2 IGFBP2 GOLGA4 AGR2 TPM1 LMX1B HBA1 CDKN2B SOX4 TNK2 IDH3A KITLG SERPINB1 PRNP SLC25A10 NUDT21 ATP2C2 ZFP90 ELOVL2 IGFBP4 HAGH ABHD17C RRBP1 FEN1 ADAM9 NT5E MSRB1 CYP24A1 HACD1 MAN2A1 LAMB2 RAMP1 TTF2 CCDC170 ASF1B GRHL3 CBFA2T3 RNASEK TPM4 PLPP2 PFKFB3 NICOL1 DDB2 ZBTB2 MIS18A RRM1 MAP3K13 MEIS3 HELZ MTA1 AKR1C3 AGR3 ARNT CEP78 SLC37A3 RHOC PCTP ZNF358 RRP9 SPTBN2 HEY2 S100A11 CITED2 WDR59 EIF2B3 GLA BRWD1 SLC16A6 CDT1 RAP1A SUN2 MRFAP1 GALNT6 SGK1 LARP6 GNA14 PAWR ITM2B RPL13A TUBB4A UBXN7 KLF6 AGPAT3 LHPP MACROH2A2 CYTH2 LY6E ATP2A3 DEGS2 NUDT1 GTF2F2 ZNF579 ZFP36L1 INSIG1 RAB40B GPER1 SMURF2 DTYMK NECTIN2 BRCC3 TNS3 VHL PIK3IP1 IKBKG HGH1 SLC25A23 SCD KRT15 TM9SF3 NECTIN4 ZNF219 NRP1 AURKB ZNF664 POFUT2 PIR PLK2 UNG HAUS8 ARHGAP21 MKI67 ARFRP1 DRAM1 AMOTL1 FLNA TYW2 ADGRL1 SDHAF4 SEC23A STAT2 RFC4 MB GYS1 PRC1 ABCA2 ZFP36L2 KREMEN2 LRP8 CNOT8 ORC1 VEGFA TACC3 CCDC43 CAPN9 MBTD1 STAT6 NET1 METTL1 PLOD3 ICAM3 NUP188 PINK1 PSCA SLC7A6OS CRTAP LMBR1 GTPBP6 CCNA2 TNK1 CTNNAL1 PDCD4 MYO18A ERGIC1 SACK1B CENPV MAP2K1 RNF145 DRAM2 CEPT1 HIGD1A NUDT7 ATP8B1 KCNN4 PIM1 KMT2E PERP SH3BGRL TMEM59 MAP4K4 TACSTD2 POLR3K B4GALT1 CDC45 CRY2 IFI30 CRLF1 FKBP4 LRRC8A CLCF1 RIMS4 CERK KIF4A SULT1A3 NECTIN1 PDLIM1 LRP5 ID3 DHX57 TOMM34 DNMBP E2F1 SPATA13 FSCN1 MALL MTHFD1 SH3BP5 SLC2A10 SORBS3 VEZF1 KCNK15 ANP32A PTHLH PCNA ECE2 PPP1R13L PKMYT1 NDOR1 SAT1 LIPA GABARAPL2 NT5C3B EFHD1 PPP3CA C1QTNF6 IFI27 EIF2A PIGS BPTF IRF9 SPAG5 FN1 STK3 CKAP2 PLD3 STUB1 ST3GAL1 DBF4 KCNF1 CERS2 COMT LMAN1 ISG15 COLGALT1 SLC7A1 OGT GGPS1 NCAPG2 SEMA4B ISG20 GALNS CUX1 TP53INP1 CLN3 ZNF3 STT3B SUV39H1 SUMF1 MIX23 SEC16A CCNI SRI RARG SAPCD2 STC1 ELAPOR1 RTN2 SIK1 CPNE2 DNAJC10 FKBP5 GLE1 CERCAM SAP18 FOXO3 H4C15 SLC44A2 ROBO1 ELMO2 ARL3 LEO1 NAP1L1 BDH1 THBS3 GLG1 ETNK2 CTSZ PGCKA1 GPR137B WASHC5 RTCA ZFP36 TBC1D10A ALCAM CALCR ZNF134 CBS PRKAB2 CST3 ELF3 CCNYL1 NDRG2 TBC1D17 RDX CHKA ZWILCH DENND11 PRSS23 ARHGEF10L GAA TCAIM GCSH FAM13B BCAS1 ECSIT NHERF2 IFITM3 CAV1 APOD SCPEP1 AP1AR ZNF281 ATAD2 CAMLG EIF3F EYA2 HEXD ATG13 WBP1 TEAD4 SGSM2 IFRD1 CCDC74A CAP2 ME1 SH3BGRL2 CBX2 GPR160 SQLE PKP3 KRT7 ABHD4 FOSL2 CA8 APBB2 PTPN13 SDF2L1 FANCD2 ASS1 FAM20C MASTL MDK WIPI1 ANKRD9 NME7 DDIT4 EPS15 TMEM150C LYN GAL NUP155 S1PR3 EGFL7 DPP3 NUP210 ANXA3 UCP2 TMSB4X ORAI3 RHPN2 TCIRG1 ATP6V1G1 ATP1B3 BCL2L12 GPATCH4 OSMR RPS27L TMPRSS2 RAI14 HNRNPAB ZNF367 POLE2 RHOF WFS1 PTPRS CHAF1A KCNK2 JUNB S100A16 CDCA4 DSCC1 CA2 TASOR2 MSX2 RABAC1 TUBB6 ALDH9A1 CCNL2 MIEN1 PPCDC UBE2C PABPC3 HMG20B LFNG SULF2 TSC22D1 BSCL2 H2AC6 KCTD17 ABCA12 BMERB1 PLXNA3 KDM5B H3C8 COL18A1 SDC2 PNPT1 SMC4 ITGA3 B4GALT4 KIF23 DNAJA4 ARHGEF2 BCAP31 MCM3 NCAPD3 DCAF5 SKIL BMF ALDH4A1 JAG2 SYTL1 SYT12 ZNF467 KANK2 HES1 LYPD3 TTK BRIX1 PRKACA ABCB6 PYROXD2 PAK2 POC1A ERI2 SMC2 CKS2 ARHGAP5 NCAPH IGSF8 COX11 SYTL4 ABCB8 TCEA2 CDC50A ATMIN LMCD1 SLC19A1 NECAB3 ARHGAP26 TOM1L2 BBC3 SERINC5 FGFR4 ZNF217 ADCY1 BOLA2 ID1 SVIL KIF2C SYS1 CCND3 BNIP1 SCUBE2 NPY1R PIK3R3 CLSTN1 PFDN4 DGAT2 MYBL1 BAG3 CEACAM5 TRAF2 TSC22D2 MFSD1 CAPN2 FAAH ALDH1A3 RPP40 PMP22 TAF13 KAT2B CAPN5 TIMP2 FOLR1 SLC27A4 HOXC13 PARP9 TIMP1 HAUS1 MTHFD1L PRKCH ATP6V1A SOD2 ZSCAN2 MCM10 ST3GAL5 CRYL1 GTF3A PIP4K2C GNPNAT1 BAMBI KRT4 NT5C2 PAM RHOBTB3 CD9 ATP6V0B CDH3 TRPS1 DCBLD2 NBN GUSB RPS6KA3 CTDSP2 EGLN3 PGP SKP2 IMPA2 CDKN3 RIPK4 CHD3 ZNF581 PSENEN RPL32 PHKB ELK4 ITPR3 CNP PIM3 RHOQ MKRN2 ACAA2 ZBTB42 MXD4 RAMP3 ABCC1 PPL EPHX1 BUB3 KDELR3 SIN3B PPIH DMTF1 KMT2A ZBED6 EPHA2 SYT7 PYGL VPS4B WWC1 MVP DERL1 PDF DDX11 SDC1 AGRN ANXA6 TXNDC17 ARRB1 ARHGAP11A NR3C1 RPL15 GNAQ H2AZ1 FUT8 RAB4B CACNG4 ELF1 GFAP STK39 TUBA1C MAP3K3 GAPDH MOCS2 SLC39A6 CAMK2G FBXL17 RUSC1 RTN4RL1 PEPD ABCG1 GGA3 HSPB1 BECN1 SCARA3 GSTZ1 XBP1 PTPA RET CKB CDC27 AHNAK MCM6 CD59 SIAH1 C11orf24 CMAS AK1 CDR2 DDX6 ETS2 IGBP1 EGR3 SPCS1 NTAQ1 KRT8 CYB5R1 ATP9A KNTC1 NFATC3 SOX2 DUSP3 MYH14 PFN2 ADCY6 RAB3D FASN B4GALNT1 INCENP PTPRK ZKSCAN1 PRDX1 STMN1 DAB2IP HK1 RYK MET AOPEP WWP1 TLE2 SLC1A5 CREB3L1 CYREN PNRC1 TONSL GLUL SLC9A2 PHYKPL NRARP H2AC17 VAV3 NEBL ALDOC RBL2 PARD3 PBK CNN2 EMP2 CCNG2 SCNN1A MPC2 BMP7 ZNF627 P4HA2 IFT27 BMP1 EZH2 PRKAR1A KIF11 ZDHHC13 GRHL1 TEAD3 NOXA1 SOX9 COBLL1 AURKA AKAP1 RERG H1-2 ARRDC1 RPS27 EXT1 S100A6 FNBP4 DYM KLC4 CDK19 ADNP PCDH1 ZNFX1 SLC41A3 ARID2 JUND TENT5A LMNB1 ESR1 EPAS1 CLK1 ALDH3B2 ZNF740 NEDD9 GALC NOTCH2 WSB1 ITGB6 NTN4 ZDHHC24 KCNK6 KLF4 RGS10 DLD AURKAIP1 MTHFD2 BAG1 GOLPH3L CLU EPHA4 RASGRP1 SCARB1 THBS1 CIAO3 EFNA3 BTG2 TANC2 PDIA5 GREB1 ITGB5 TFPI OSGEP COMTD1 TMEM123 IGFBP3 BUB1 TRIP13 ELOVL5 ZDHHC12 CA12 ACSF3 HDAC11 CACNA1H GFPT1 GLB1 CMTM6 LAD1 SYTL5 QKI PBX3 AKTIP LOXL1 ARL8A RPL22L1 SPOCK1 FAM168A NEURL1B ARHGAP12 SEC11A ZNF639 MYBL2 GPD1L VGF CDK1 HENMT1 ITGAV ATP5IF1 EPHA1 DSCAM CDK2 RRM2 PGM1 AQP3 DUS1L NUP58 SLC44A1 RAB31 ARPC5L EIF4A2 ENTPD2 CRYZ FLNB ARID4A GINS1 RNFT1 KRT18 SCNN1B NSMCE1 ING4 SGK3 MAGED2 CAT ARHGDIB ELP2 ARRDC4 CREBZF PLK1 STC2 GOLM1 PIGQ CNOT12 PNMA1 PSMC3IP ST7 SOCS2 NARS1 EIF3E NOC2L RUVBL2 MANSC1 ARHGDIG MCM2 GADD45A EXO1 LAMC1 NOTCH3 TMEM38B RND3 C9orf78 CCN5 RCN2 MTSS1 SSH3 THSD4 TGFB1 CADM1 BARD1 EFEMP1 FDFT1 KRT13 IFI35 PRKDC NME4 ABCG2 YIPF1 STOM MAP7D1 SEMA3F DHRS3 TBL1XR1 BCL9L SLC16A3 LIG1 TRIP10 CPE PFKP MND1 KAT6B ARHGEF16 BCAS3 MYL5 LXN SRM SLC29A3 AXIN1 CEP55 CENPA SLC29A1 FAIM LGALS1 SFN ISYNA1 PLSCR3 INPP4B CTSH PHGDH CCNL1 ANXA9 H3C10 SAC3D1 SNRPA1 S100A8 ITGB1 E2F8 PPARG TSPAN13 MRTFA TNFRSF21 DERA DYRK2 FRS2 DDX39A SP110 CA4 GNA13 CRELD2 PPP2R5A SASH1 NBR1 IGSF1 MYB ECT2 APP CHTF18 POLD1 NAB2 EIF4B ANKRD39 TNFRSF1A LTBR SLC9A1 DOLK RHOB BIK MCM7 LACTB DNPEP CD55 BUB1B SLC39A8 PDXP KLF5 SCNN1G LDHA CCNB2 LRIG1 TRIT1 ULK1 USP5 S100P THADA CHEK1 EEF1A2 EXOC6B KPNA4 NMB CD82 MPRIP GINS3 H2AC19 VRK1 ACOT7 KTN1 LRRC26 FNBP1L WIPF1 OPN3 FGF13 MBOAT1 TRMT1 RABEP1 PNKD ATF5 RALB KLHDC2 CTNND2 RETREG3 CAPN13 DLGAP5 XXYLT1 PIK3R1 PLEKHF2 RAD54L TP53I3 AHR ERO1A EPB41L1 PAPSS2 SERTAD1 EXOSC9 GPRC5A OPTN HLA-DRB5 MBNL1 NDC80 ATP2C1 RFC3 MAP1LC3B2 SOS1 CRABP1 CCNB1 PIK3C2B TNFAIP2 MARCKSL1 KDM6B SLC27A3 FANCC AK4 NDE1 TTC7A TMEM45B PEX11A TBC1D9 TLCD3A TPBG DNAJC12 ACSL1 PTMS FOS ASAP1 TXNL1 PXN ABCC3 MGP SULF1 TSPYL2 TUBG2 KLK6 PHF10 ACP2 TMEM64 BIRC5 SYTL2 SMS BOK IMPDH1 XPA LRR1 DENND4C MINDY1 HLTF ESYT2 CDC6 EBAG9 FBXO5 DSTYK RPL21 UBE4A FOXM1 NEK2 LOXL2 PALLD KIF1B SLC52A2 DEPTOR CDC25C IQGAP3 XRCC3 IFFO2 FAM91A1 RNASEH2A MRI1 TUBB2A SHKBP1 ANKRD50 PDLIM7 NDUFAF6 GBA1 IST1 CHCHD10 B2M PKN1 PRPS1 BACE1 DDIT3 GDPD3 ERF MFN1 TFAP2C PAGR1 CENPM MAN2B1 ATP5MC1 SLC39A13 PPIF CYB5R3 RNF19A BLMH GALE NDRG1 AMMECR1 KAT2A RRM2B CCDC34 TUBG1 RGS3 TNNT1 FUCA1 TSKU NGLY1 CDK5 H2AC25 USP6NL HMMR ASNS SLC25A33 ZC3H13 NUP205 QPRT MREG ZNRD2 ABCC5 CTSB UBP1 ATP2B1 GABARAP TRIB3 KRTCAP3 LMO7 TEF UBE2S COL5A1 HSPA14 PYGB PITX1 H2AC8 PACS1 ZNF185 IRF2BPL INHBB MYC SH3KBP1 BCAS4 AREG UNC13D ELOVL6 SERPINA1 WWC3 PTGR1 HAGHL MAP3K6 S100A14 PKM BICDL2 AKR1C1 EVL RB1CC1 KDM3A SLC6A9 DNAJC9 ZFYVE1 ST6GALNAC2 PBX1 HDHD2 SH3GL1 FKBP11 CXCL12 EFNA1 SH3BP4 VASN IER5L GLI4 WDR45 PTGES RAB29 FURIN BNIP3L TEAD2 FGD3 HPCAL1 CETN3 KIF20A MYO1B AKR1C2 CENPK FHOD1 EFNB2 TRAM2 IFT46 PODXL CASP2 PRIM1 MAN1A1 HJURP PSAP OIP5 DBP PIEZO1 DNAJC15 PLPP6 UCKL1 KIDINS220 NABP2 CCDC86 PSMD14 TUBB2B ERBB2 CYTH3 NAA50 VAV2 LPCAT1 HACL1 MLST8 TIMELESS IGFBP5 TES HBP1 TMEM243 RPLP1 COG3 TAF9B SUSD4 DDX20 FBLN1 IFNGR1 BST2 CAPG ING2 CDYL2 RNF6 ATP6V0C ARSG CRABP2 MPZL2 EXOSC8 WIZ SLC24A3 LRP11 TYMS SMC1A GGH NME3 TMEM94 PRKCD KIFC3 TRIP6 TSPAN3 STAT1 CREB3L2 HCN2 GIGYF1 CAST WDR89 LIME1 RIT1 IFI6 CORO1A NOB1 CCNQ HMGA1 WLS EMC9 VAMP7 ATP1A1 PRLR PMEPA1 H3C6 CIRBP PLK4 KDM2A STK38 NAE1 SPINK1 TFF3 MUC1 ASPH ST3GAL4 RAP2B HOMER3 CKS1B TST MOB4 PTS PLEKHA5 ATP6V1B2 SERPINA3 L1CAM IDH1 NR1D2 SLC35B2 CHD6 ZDHHC7 FGFRL1 RPS6KA1 TUBA1B ACOX3 H2BC13 TMEM263 GSN TCOF1 PLPP1 SMTN VPS54 DPM2 ZBTB4 MCL1 RAB15 TGFBI LCP1 DIPK2A JUN RSRP1 B4GALNT4 FANCI UBL4A ADCY5 NFU1 MELK TSPAN1 MYL12B TGM2 GOLIM4 GNG10 FSTL3 ADRA2C COQ7 ANKRD28 DNAJC22 AKT1 CREB3L4 NARF UBE2T IRS1 GDI1 PLIN2 HELZ2 METRNL TUBB4B RPL34 MBTPS1 SKA3 ARF4 TMEM150A C12orf75 RPUSD1 BATF MYL12A COTL1 ATP23 PLLP BYSL CDC25B MYO1E TUBA1A NOP53 PLEKHB1 FCHO1 PPT1 ATP1B1 DONSON ESYT1 GATA2 DNAJB9 MPHOSPH8 MTFP1 AFAP1 BICDL1 PNP TGFB2 ACTB CXCL16 NCAM2 TOB1 CIT TRAM1 IFT57 CLSTN2 BMP4 RPS6KA4

Column: table_s1_top1kdiffgenes_t5-12vst1-4_mjy059.txt--Gene
Caption: Click here for additional data file
Genes (898): IGFBP6 SLC6A6 NTSR1 INPP5J TSPAN9 DIXDC1 RBM24 THBS3 EFNB3 SELENBP1 TTLL9 ANK1 MEGF9 LGALS3BP WNT4 CA5B DOK4 ZNF804B SOX6 PGM5 HPGD NXNL2 SLIT2 RSPH1 DTL PMEL ECHDC3 TSTD1 HSD17B12 RPS9 AFF2 GPR179 NTRK3 TRPC6 IL1R1 MSX2 SLC34A3 GDPD5 COL28A1 SLCO4A1 EPAS1 RIMS4 CPS1 ARAP3 PPM1J ZBTB2 EPHX2 MT1F PLIN5 CHRNA5 ZNF175 DHRS3 PLAC1 POLQ SASS6 BMP4 SLC5A3 BOP1 APOBR SOCS2 COL16A1 TGFBI HOMER3 IBSP FHOD3 NAV2 IFITM2 C8G RPL31 NAALADL2 SGPP1 ROBO1 PPM1K SPC24 CALCR FOXN1 SLC7A5 WNT11 ITPRID1 ZIC5 CENPV TDRD5 CTSS CBY2 ITGA5 COLGALT1 CST6 FANCB SAT2 TRAF1 NKPD1 SLURP1 GTF2IRD2B DHX58 SERPINA1 MAFB CFAP92 WDR45 ANXA6 RPS20 CPQ AGBL2 KNDC1 CDH5 TRIM31 TRIP13 SETBP1 PPARG BRINP2 FSTL5 FGG CNTLN NOXA1 ERMAP LYRM9 SPMIP5 SLC24A3 TMED7 MYEOV MAP6 TMEM205 RASL10B CCDC78 SEMA3D BBC3 ATP8A1 PCDHB7 KALRN LRRC56 SKA1 ATF4 SLC28A1 SGCG ZG16B PARP3 CD36 SOX9 ALDH3B2 FMO5 SLC4A8 SNED1 METTL27 MMS22L AGMAT B3GNT3 CALHM2 SMPD3 DENND3 ARHGAP24 ATOSB APOD SIK1 C9orf152 CRISP3 TUBA4A CIP2A YPEL3 TLE1 DEGS2 BOLL MST1R HOXC4 WASHC2C H2AC8 SPOCK1 KCNK5 ISG20 CRLF1 N4BP2L1 DCST2 EXO1 FAM227B KCNJ8 SYT15 DNASE1L2 HLA-F SACK1B EPHA2 ARHGAP4 MT2A PTPRT CDH18 CHRNB1 SLC7A11 MUC20 MINAR1 HBP1 ALCAM CCDC159 RPS29 PITPNM1 IFT140 UBA7 DAB2 PDE1A DPF1 CFAP70 ETHE1 IVL LGI1 TMT1A NPR3 HEY2 CYP2E1 C9orf40 SLC2A12 PYGL CCDC146 FGD5 IL16 GABBR1 SRGAP3 ATAD5 CYRIA SPDEF ELOVL2 ITPR1 AMPD1 OBSCN FHOD1 VAV3 NCALD CFAP206 MAOA UPP1 NOX5 ZNF396 DGLUCY SEMA5B TMCC3 ANKRD52 RCOR2 ANGPTL4 CLSPN FHIT AKR1C3 DNAJC12 SYDE1 AGR3 PDZK1 PCDHB15 KLK10 PCSK4 PMP22 COL21A1 MPIG6B HHAT NOCT PLXNC1 NECTIN3 TATDN1 MDGA1 ZNF345 MMP28 COL9A2 MLKL HPSE2 HOXB3 DOCK3 CDCA5 PLXDC2 HELLS COL3A1 SLC29A1 ADORA2B SLC32A1 PGM1 MFSD1 ARHGAP29 TIMP4 CCNYL1 RWDD2A DIRAS2 SHCBP1 PTPN21 MAP7D2 CLEC2D MORN3 ADAMTSL5 ENO3 TBX3 CTNNA3 SLC12A8 FAM228B UST ACCS HCFC1R1 SLC22A15 CLCA2 KNL1 COTL1 CYP24A1 PFKP H3C6 BCAM SYBU SPAG17 SEC14L2 FOLR1 DNAI4 LOXL2 LAMB3 PTGER2 ANKH NCAM2 CREBRF LHX1 KLK12 TCOF1 ALOX5 HMGCLL1 CRYM CEP128 LRP1B SLC44A5 KCNE4 POLR3GL FAM149A PDK1 FOXO4 NRG3 TRIM47 CD82 SMIM5 EIF4B SPIN2B ADHFE1 RIPK4 HOXA1 FXYD4 GPI AHR B4GALNT1 ERCC6L AHRR SLC2A10 H2AC6 FZD4 GJB7 CA3 HPS1 RPS18 DYRK2 ANKRD34A CYP26B1 FGB KCTD12 HOXA5 SLC39A6 NREP ASTN2 KLF13 SWT1 CDC25A TK1 FRAS1 EMID1 BMF NKD1 ID2 RAI14 PRKCA SULT1A1 DUSP5 ETV5 RAMP1 MYRIP CREB3L4 SCARB1 VIM NR2F1 CHST1 SCNN1G CARF ZNF423 PPM1N CD14 MMD IGSF5 ONECUT2 TUBB4A LRP8 FBXO32 ADIRF CCSAP CDCA7 PRIMA1 DPYSL5 ZMAT1 F2RL1 NMNAT2 HASPIN ADD3 CNFN ASTL SLC4A10 CPZ ADCY5 TENM3 DGCR6 OTULINL CA11 YPEL2 E2F7 LYAR CSPG5 HS6ST2 THSD7B EBAG9 NELL2 DLX2 GPR78 STON1 CARNS1 IFFO2 PCDH10 FXYD6 DRC3 MET PTGES DNAJC6 SOX3 SLC7A8 PPM1M HSD17B11 CERS1 FRY FCGR2C ABCA4 GNAI1 RFLNB ABCA10 RLN2 TENT5B PLCXD3 MST1 LDHA GARNL3 PIK3IP1 PRKG1 FAT1 GBX2 ERI1 XRCC2 TPK1 CHAC2 CMTM7 NDC1 SLC13A3 FANCD2 MYBL2 ENTREP1 HMGCS2 H2AC11 ADAM2 AKR1C2 ALDH3B1 EPHB2 TNFRSF18 MID1 COL12A1 NTRK2 SSBP2 RPL19 RPL26 PALD1 TXNIP ARMH1 FLVCR1 CAPN9 PLOD3 METTL25 KLK13 HERC5 N4BP3 PCP4 MYO16 CA8 CDC6 GAL B3GALT4 TSKU TEX15 NEURL1 ORC1 AJAP1 SLC19A1 VEGFA JAKMIP2 MYO15B ABTB1 EPB41L4A ARHGAP36 PPP1R3G PLGRKT MCM8 CD109 ZNF90 ARMCX2 GLRX DLG4 AMOTL1 TMEM219 ANKS1B KANK1 PARP8 ANP32E H4C8 H2AC13 BRCA1 C3orf80 IFI35 BEX4 PYGO1 MMEL1 NYNRIN MYL12B MMP13 BMP1 CMBL NCR3LG1 WDR93 LXN PDE4D ANKRD24 P4HA2 SIRPA ADGRV1 HOXC11 ADAMTS13 CDNF KRT13 XG FAM110B SPTLC3 RIGI KLHL4 SELENOP ADPRH TMEM26 RAMP3 VEPH1 GALE SPTBN4 AOPEP RPL29 TSPAN1 LRFN5 ADA CREG2 PAQR6 UPK1A FRAT1 WDR76 GAREM2 GMPR MCM10 SNTN GALNT14 NATD1 RPS6KA5 RLN1 KBTBD8 DIO1 KATNAL2 ACSM3 SACK1E KLHDC1 SMIM14 ATP6V1C2 ABCC3 PLOD2 LRRC37A3 MEF2C ERP27 HAS3 LY6G6C MMP16 CHRM1 MYOZ1 YPEL1 PLA2G6 CALCOCO1 DYRK4 S1PR3 KLHL24 TLE3 EBF4 DLG2 RIBC1 PKHD1L1 PLAC8 PLA1A PRODH C2orf72 MAGED2 TNFSF13 POU2F3 SLC16A10 CAMK2B HPDL CYP26A1 DIO2 SLC5A5 ZNF488 ERV3-1 NFATC4 NR2F6 BHLHE40 CKB H3C10 GALNT5 GPR157 CBLN3 GSTK1 C1S ERO1A ACSS1 PNKD ADAMTS19 IGFBP2 SLIT1 H3C4 MCEE RAB39B PANX2 CARD10 CPAMD8 KCNG3 P2RY2 PLEKHA6 SGSM1 FN1 MNS1 PRICKLE4 SH3TC2 ENTPD8 TMC4 FHL2 MAML2 SFTPD POLA2 SLC27A6 ING4 ATP6V0A4 TSC22D2 C11orf96 SFXN2 MTFP1 ATP8B2 ASS1 RNF185 PLLP HOXA4 FOXM1 TRIM46 GRB14 FCGR2B ADCY1 BNIPL STRA6 IGFALS PLEKHG4B AGR2 COLEC10 GHR COL2A1 RHCG RELT JPH2 FAAH2 UBASH3B PLCE1 PCP2 SATB1 MVP SLC36A4 C3orf18 ZNF596 EAF2 RNF224 ZMYND10 ALPK3 SLC16A1 UGT2B15 RGS9 PLCH2 RPL10A PCOLCE2 GBP2 PCDHGB7 IFITM3 RAB31 SMIM29 EFNA1 FILIP1L BMP5 TSPAN12 DRC12 PNPLA7 DLL1 CGAS CYP2J2 ZMYND12 CYBRD1 ADAM19 LRRC4 CABCOCO1 PNRC1 TNFAIP8 SERPINE2 PROS1 RRAGB COX6A1 KLF8 HOXA13 RPS15A ZNF695 MLF1 RPL7A ACAP1 CSTA H2AC17 TMEM86A TEX14 CCDC68 FANCA SPINK1 FNDC3B APBB3 MAP2 HCK DHRS12 ADAMTS18 BLNK GPX3 PRRT2 ZNF732 EXD3 SMC4 SEMA5A MYO1F TMEM139 HERC6 CAMK2N1 CELF6 TNFRSF10A SLC11A1 PITX1 TMPRSS7 C18orf54 BDH2 TERT CLHC1 TUBB6 PABPC4L BIN2 PLCH1 KIT MITF EIF5AL1 AK4 SLC1A2 ABCG1 TTC21A PLEKHB1 P2RX2 SELL PSCA VGLL1 TPT1 DNAAF1 CNN2 SLC12A4 FAM161B ALDH1A3 FIRRM PYROXD2 TNFAIP2 PPARGC1A RGMA SYNDIG1 PFKFB4 ITPRIP ADCY7 GPER1 SHROOM1 OLFML3 TLCD4 KCNJ13 IQCN GTF2IRD2 RIPOR3 BHLHE41 ABCC8 EXOC3L4 ADAMTS9 CAVIN1 FZD8 GATA4 PKM SHC2 PADI1 APBA1 GINS1 NPC2 CIMAP3 SAT1 NCMAP GABARAPL1 CCDC183 DYNLRB2 AMOT UPK2 EPDR1 DCDC2 HDAC5 MAPK15 CCND1 PADI2 SDC2 RAD54L CLIC3 SYNE1 PLA2G4C SNTA1 ARMC9 DMPK SVOPL TMEM140 ABTB3 SEC14L5 OSMR MAPK10 LEPR ESCO2 MDGA2 ATP13A4 TCAF1 THNSL2 NAA50 PTGER3 ABCC9 NUP210 CTSF MYLK4 SLITRK1 SH3BP1 TPPP3 COLEC12 IL17RE PACSIN3 TTLL3 ATP6V1B1 PIWIL4 OSR2 RORC PCDH9 H2BC21 MYL12A VIPR2 ANXA1 ABCC2 SLCO4C1 CRYL1 IL15RA CATSPERG CCDC154 SH2B2 TNFSF10 ZDHHC11 ARL4A BST2 ASPH GALNT6 DSC2 DDIAS C1orf54 NPAS1 PET100 CDK14 SLC9A3 LMNTD2 COLQ LOXL3 GANC PALMD SLC8A1 GBP3 FTL VSIG2 NMB GFRA1 DHRS2 CGNL1 ARSB IQUB RAB13
